Paper: PMC2556974
Source: Rummagene, which extracts columns of genes from supplementary tables. Genes are given as human symbols even where the study used another organism, and not in the table's order.

Column: mv-v14-1737.nxml--Gene
Caption: with BCSE. These were located in DHDH, CPT1C, TNNT1, and NALP7 (Table 5 and **Table 6**)  Single marker associationKCNJ14DHDHBAXCPT1CPRKCGSUV420H2SYT5TNNT1RDH13NALP7TTYH1TFPT
Genes (12): DHDH, NLRP7, TTYH1, RDH13, BAX, PRKCG, TNNT1, TFPT, SYT5, KMT5C, KCNJ14, CPT1C
